Paper: PMC12498359
Gene lists read by software from the paper's tables and supplementary files (Rummagene). Names were converted to human gene symbols, whatever the organism studied; row order is not kept.

Column: IRNF_47_2561797.nxml-Table_2-Gene_name
Genes (21): PRCP, AMY1A, IGFBP4, S100A12, MYL6, COASY, ALB, SAA1, ITGAL, S100A8, TNXB, CSPG4, LTF, LCN2, PADI4, GRN, POTEJ, MMP2, PTGDS, ACTN4, CD163
